Gene lists read by software from the paper's tables and supplementary files (Rummagene). Names were converted to human gene symbols, whatever the organism studied; row order is not kept.

Genes (8): CDC25B, CSF2RB, DCDC2, DLG2, DUSP5, IFI27, IGSF3, WNK3
Column: Table1.docx-0-Gene

Paper: PMC12328188
